Paper: PMC8178488
Gene lists read by software from the paper's tables and supplementary files (Rummagene). Names were converted to human gene symbols, whatever the organism studied; row order is not kept.

Column: CAM4-10-3770-s001.docx-1-Table_S2_The_associations_between_20_CpGs_and_BMI_in_the_replication_stage_with_4_CpGs_reached_the_significant_level_at_P_0_05_3
Caption: a genome‐wide significance level (FDR < 0.05, genomic inflation factor λ = 1.06) (Figure **S1**)  Supplementary Material  Click here for additional data file
Genes (18): ABCG1, ACTB, ATG4D, CPT1A, HDAC4, JPH3, LIX1L, LMNA, LOC728743, NTN1, PRKCH, SLC45A4, SOCS3, SREBF1, SULT1C2, TBC1D23, TBCD, ZNF143
